Paper: PMC9418247
Source: Rummagene, which extracts columns of genes from supplementary tables. Genes are given as human symbols even where the study used another organism, and not in the table's order.

Column: 41467_2022_32591_MOESM3_ESM.xlsx-Fig2_Data-Gene
Genes (15): ARID1A ATM CBL CDKN2A EP300 FAT1 KDM6A KRAS NF1 PTPRT RNF43 SMAD4 TGFBR2 TP53 U2AF1
